Gene lists read by software from the paper's tables and supplementary files (Rummagene). Names were converted to human gene symbols, whatever the organism studied; row order is not kept.

Genes (18): NAB1, RXRA, TXNIP, IL1B, OSTM1, NOTCH1, PTGS2, S100A8, ACKR3, TGM2, TP63, PRC1, SMARCA4, ID3, PKP2, NFKBIA, DSP, OGA
Column: pgen.1006369.s003.docx-0-Upstream_regulator
Caption: as well as abnormal expression of numerous Notch signaling pathway-associated genes (Fig 3A and **S3 Table**)  Ingenuity Pathway Analysis (IPA) of upstream regulators.(Global gene expression data from human primary KCs transfected with control siRNA or TSPEAR siRNA (pooled from three independent experiments) were analyzed for upstream regulators using the IPA software).(DOCX)  Click here for additional data file

Genes (17): NOTCH1, WNT4, HES1, GJA1, KRT1, GAPDH, DSG1, KRT10, IGFBP4, HEY1, HEYL, HBEGF, TGFB2, TP63, GATA3, IGFBP3, DLX3
Column: pgen.1006369.s006.docx-0-Gene
Caption: USA on a StepOnePlus system (Applied Biosystems, Waltham, USA) with gene-specific intron-crossing oligonucleotide pairs (**S6 Table**)  Oligonucleotide sequences used for qRT-PCR.(DOCX)  Click here for additional data file

Genes (154): IGFL3, PAMR1, RHOB, PDPN, CLCA4, DEGS1, KRT6C, MAF, MFAP5, SAA1, BTG2, NIPAL4, KLHDC8B, NOTCH1, MXRA5, HMGB2, STC2, RAB7B, DLL1, MLLT11, GJA1, AKR1C4, TP53AIP1, TYMS, PTGS2, HBEGF, LY6D, COPS8, IL33, TCN1, MX1, KRT81, NUSAP1, CCNA2, TP63, GSDMC, OSTM1, MT1F, DSC1, ANKRD35, FAM89A, FABP5, CFB, SACK1C, CTSK, AKR1B15, KRT19, ALDH3B2, MYLIP, ARL6IP1, IFNGR1, ACKR3, SERPINB3, VANGL2, MTHFD2, TNFSF10, MYLK, SWAP70, FST, RAC2, XDH, RASA1, ADAM8, PIK3IP1, SFXN4, CDKN2B, LEMD1, ALDH3A1, SPSB1, COL7A1, ETS2, RDH12, CDCA7, GPX2, GPNMB, S1PR5, CAMK2N1, ASAP2, CYP3A5, IGFL1, CA12, MUC1, IGFBP3, IGFBP5, ZC3H12A, DSG1, TRIM22, HSPB3, S100A8, APCDD1, NT5E, UBASH3B, TOP2A, DDAH1, ANO1, KRT1, ZSCAN31, TSPAN7, SULF2, IL36G, VIPR1, RAET1G, AKR1B10, SCOC, PPP2R2B, NAB1, HMGN2, GSTM2, GSDME, AKR1C3, RAP2C, CAVIN3, DSC3, ADAM19, SCPEP1, HS3ST1, ADM, SAA2, KRT8, SLC20A1, RAB8B, ANGPTL4, FBXO32, MAFB, FEZ2, PTMA, BBOX1, IMPA2, GPD1L, PRODH, DST, AKR1C2, UBE2C, CA2, VSNL1, TGM2, MT1G, DAPL1, IFITM1, CEBPD, NAV2, KRT77, CLDN7, TXNIP, TGFBR3, KRT10, TP53INP1, LYPD3, DSC2, OLFML2A, SLC22A23, DCBLD2, HERC5, ARHGEF2
Column: pgen.1006369.s002.docx-0-Gene_name
Caption: Materials and Methods and S1 Fig. Pathway analysis of the data (fully available in **S2 Table**)  Effect of TSPEAR down-regulation in keratinocytes on gene expression.(DOCX)  Click here for additional data file

Paper: PMC5065119
